Gene lists read by software from the paper's tables and supplementary files (Rummagene). Names were converted to human gene symbols, whatever the organism studied; row order is not kept.

Genes (63): ABO ACYP1 ADRA1B ANKDD1B ANKH AP3S2 BBIP1 BCL2 BHMT CAMK1D CARMIL3 CCDC144A CCDC88C CCND2 CD101 CDK8 CEBPE CEP68 CERT1 CPNE6 CTBP1 DHRS4 DMGDH DUSP29 ERI1 FBXW7 FMN1 GPC5 GRB14 GRID1 HSD17B12 INAFM2 INHBB IRS1 ITGB6 JAZF1 JMY KLHL42 LTK PABPC4 PCBD1 PCK2 PDE8B PLEKHA1 PRC1 RFT1 RNF6 RPAP1 SART3 SERPINB3 SHROOM3 SKOR1 SLC20A2 SLC7A7 TM4SF1 TP53INP1 UNC119B VPS33B WFS1 WNT3 YY1 ZDHHC24 ZNF236
Column: 42003_2022_3820_MOESM12_ESM.xlsx-Supplementary_Data_10-Gene_name
Caption: Data 8 for CAD, in Supplementary Data 9 for schizophrenia, and in Supplementary Data **10**  Supplementary Data 10

Genes (719): AARSD1 ABCB4 ABCB9 ABCD4 ABHD17C ABO ACADVL ACAP1 ACE ACTN1 ADAM10 ADAMTS6 ADD1 ADHFE1 ADM5 ADORA2A AGER AGO2 AGO4 AHR AKR1C1 AKR1C2 AKT3 ALG5 ALPK3 ANAPC7 ANKFY1 ANKRD10 ANKRD55 ANKS3 ANKS6 ANP32B ANXA9 AP1S1 AP3S2 APBA1 APH1B APOM ARF1 ARFGEF1 ARFGEF2 ARHGAP15 ARID4B ARL17A ARL17B ARL8A ARPIN-AP3S2 ASB16 ASPSCR1 ATF6B ATP13A2 ATP2B4 ATP5MC1 ATP6V1C2 ATPAF2 AXIN2 B3GALT2 B3GALT4 B3GAT3 B3GLCT B4GALNT3 BACH2 BAG5 BAZ1A BDH2 BEGAIN BEND4 BIN2 BLTP1 BMAL1 BMP6 BNC2 BNIP3 BNIPL BRD10 BRSK2 BTBD1 C18orf32 C4A C4B CABLES1 CACNA2D3 CACYBP CADM2 CADM4 CALML4 CAMK1D CAMK4 CAPN5 CAPZA1 CARD11 CAVIN1 CBFA2T2 CBX3 CBX6 CCDC167 CCDC34 CCHCR1 CCNA2 CCND2 CCND3 CCNE2 CCR6 CD226 CD247 CD248 CD5 CD6 CD70 CDC123 CDC25B CDC42SE2 CDC73 CDKN1B CEP128 CEP170 CEP43 CEP57 CEP68 CFAP119 CGREF1 CHCHD7 CHMP1A CHRNB1 CIAO3 CISD2 CKB CLIC6 CLN3 CLN6 CLN8 CLP1 CLPTM1L CLU CLUH COPA COPG1 COPS5 COPZ2 COX19 CPEB2 CPLX1 CPT1C CREB3 CREB3L2 CRIM1 CRIP3 CRTC3 CRYBG1 CRYBG3 CSE1L CSK CSKMT CSNK2B CTDNEP1 CTLA4 CUEDC2 CUL9 CYB561D2 CYP21A2 CYP2R1 CYTL1 DBN1 DCST2 DCT DDAH2 DDX5 DEDD DENND1B DES DET1 DLEU7 DNAAF10 DNAH11 DNAJC28 DOK1 DOK6 DRC3 DSCAML1 DYM DYNLRB1 ECRG4 EDARADD EHBP1L1 EHMT2 EIF2AK3 EIF2AK4 EIF2B4 EIF3M EIF4E EIF4EBP1 EIF5A2 ELMO3 ELOVL1 ELOVL7 ELP5 ENO4 EPC1 ERBB3 ERGIC3 ERI1 ESR1 ETS1 ETV5 ETV6 EXD3 EXT1 F10 FAM131A FAM167B FAM177B FAM193A FAM76B FARP1 FARSB FBLN1 FBXL16 FBXO31 FCGR2A FES FGFR1 FGFRL1 FHIP1A FLOT1 FMNL1 FNBP4 FOXK1 FOXN2 FRS3 FSCN1 FUBP1 FYN GANAB GAPVD1 GDF11 GGPS1 GIGYF1 GIN1 GLS GNAI2 GOLT1B GP6 GPATCH2 GPR137 GPR18 GRHPR GRK6 GTF2B H2AC6 H2AX H2BC15 H2BC4 H2BC5 H3-3B H4C8 HAGHL HAVCR1 HDAC10 HEMK2 HIC1 HKDC1 HLA-A HLA-DMA HLA-E HLA-G HMBS HNF1A HNRNPF HOXA10 HOXA9 HSD3B7 HSPA1B HSPA4 HTR6 HYKK IER3 IGF1R IGF2 IGSF6 IL10 IL12A IL16 IL2RA IL33R IL6ST ING1 INPP4B IPO7 IPO9 IQCH IREB2 IRF4 IRF7 IRX3 ITSN1 ITSN2 JMJD1C JMJD7-PLA2G4B KAT8 KATNA1 KCNG2 KCNH2 KCNRG KCTD11 KDM3A KDM6B KIAA1586 KLC1 KLF7 KLHL7 KRTCAP2 KRTCAP3 LARGE1 LBHD1 LCK LDAH LDHD LIN52 LINC02798 LIPC LITAF LOC400499 LOX LOXHD1 LPIN3 LRCH1 LRMDA LRRC2 LRRC37A LRRC47 LRRC70 LST1 LTBP2 LTBP4 LTO1 MAFF MALSU1 MAMSTR MANBA MANEAL MAP1LC3B MAP1LC3B2 MAPT MARCKSL1 MARK3 MCC MCL1 MCTP1 MED19 MED23 MED4 MED6 MED8 MEF2D MEIS1 METTL9 MFGE8 MICB MKLN1 MLX MMRN1 MMS19 MNMIP1 MOV10 MPDU1 MPP7 MRC2 MRGPRE MRPL20 MRPL43 MRPS33 MSH5 MSRA MTA2 MTMR2 MTRF1 MTX1 MYCBPAP MYH7B MYL9 MYLK4 MYO16 MYO1F N4BP2L2 NAA16 NAT9 NCF1 NCOA1 NCOR1 NCOR2 NDST2 NDUFA6 NEGR1 NEK4 NEK8 NEU1 NEURL1 NFE2L3 NFIL3 NKAPL NMT1 NOB1 NOC3L NOTCH4 NPIPB12 NR1I2 NRARP NRBF2 NRGN NSF NSG2 NSUN2 NTHL1 NTN5 NUCKS1 NUDT5 NUP205 OGDH OPRL1 OR10AD1 OSER1 OXSM P4HA2 PAM PANX2 PAXBP1 PBX2 PCBP1 PCCA PCCB PCID2 PCOLCE2 PDE4D PDIA3 PDLIM7 PEX26 PGBD1 PGBD2 PGD PHKG2 PHRF1 PIAS1 PIGL PILRA PIP4K2C PJA2 PKD1 PKIA PKN3 PLAUR PLCG1 PLCL2 PLEKHD1 PLEKHM1 PM20D1 PNISR PNMT POFUT4 POLD4 POLR1D POLR2E PPFIBP2 PPHLN1 PPIF PPIP5K2 PPM1B PPM1G PPP1R21 PPP3R1 PPP6C PPP6R1 PPT2 PPWD1 PREX1 PRIM1 PRKCE PRMT7 PROCA1 PROZ PRR13 PRRT1 PRSS36 PRXL2B PSMA4 PSMC3IP PSMD14 PSMF1 PSMG3 PSRC1 PTAR1 PTCH1 PTPMT1 PTPRF PTPRO PXK QTMAN R3HDM2 RAB23 RAB34 RAB5B RAB5IF RALY RAPSN RASGRF2 RASIP1 RAVER2 RBBP6 RBBP9 RBM26 RDH5 REEP3 REST RFT1 RGP1 RHEBL1 RHOBTB2 RIOX2 RMC1 RMDN1 RNF10 RNF212 RNF212B RPL10A RPP21 RPS19BP1 RPS26 RPS6KA1 RPUSD2 RUNDC1 RXFP2 SAMHD1 SAP30L SAPCD1 SAR1B SBF2 SCARF2 SCMH1 SDCCAG8 SEC23B SEC24A SEC24C SELENOM SEMA7A SERTAD2 SGCB SGTB SH2D4A SH3PXD2A SHISA4 SHTN1 SLC12A2 SLC12A3 SLC13A4 SLC16A4 SLC25A10 SLC2A4 SLC35E2B SLC39A6 SLC41A1 SLC45A3 SLC4A11 SLC4A2 SLC75A1 SLC9B1 SLC9B2 SMAD3 SMAD5 SMARCAD1 SMIM24 SMPD3 SNX17 SOX4 SOX7 SPACA3 SPAG5 SPAG8 SPATA33 SPDYE12 SPDYE5 SPIN1 SPTBN1 SRD5A1 SRSF10 STARD3NL STAT6 STMP1 STN1 SUOX SUPV3L1 SUSD6 SYCP2 SYN2 TAF13 TANK TAP2 TATDN3 TBC1D10C TCEA2 TET2 TGFBR1 THAP2 TIGAR TLCD1 TLN1 TLR10 TLR4 TM2D2 TM6SF1 TM9SF4 TMC6 TMEM115 TMEM131L TMEM138 TMEM147 TMEM225B TMEM242 TMEM245 TMEM258 TMEM42 TMUB2 TMX2 TNF TNFRSF17 TNFRSF18 TNKS TNNT3 TNRC6C TNXB TOX4 TP53 TP53I13 TP53INP1 TRAF3 TRAPPC13 TRAPPC2L TRIM10 TRIM26 TRIM31 TRIM39 TRIM41 TRIM73 TRIP6 TRPS1 TSPAN9 TTC9 TUBB TUBGCP6 TUT1 TWF2 TYK2 TYMS UBAC2 UBASH3A UBE2B UBE2D3 UBE2Q1 UBXN1 UNK UQCC3 USP3 USP34 UTP11 UTP18 UTP4 VARS2 VDAC2 VIRMA VPS33B VPS52 VTI1A VXN WDR24 WDR46 WDR7 WDR81 WDR83 WNT7A WRAP53 WRAP73 XKR6 YRDC YWHAB YWHAZ ZBTB10 ZBTB14 ZBTB18 ZBTB34 ZBTB35 ZBTB38 ZBTB46 ZBTB7B ZC2HC1A ZDHHC5 ZFAT ZFP57 ZFTRAF1 ZHX2 ZKSCAN5 ZKSCAN7 ZKSCAN8 ZNF165 ZNF197 ZNF32 ZNF320 ZNF35 ZNF354A ZNF485 ZNF501 ZNF519 ZNF638 ZNF672 ZNF692 ZNF697 ZNF853 ZPR1 ZSCAN26 ZSWIM6 ZZEF1 ZZZ3
Column: 42003_2022_3820_MOESM7_ESM.xlsx-Supplementary_Data_5-Gene_probe_ID
Caption: the eQTLGen consortium (see “Methods”). All colocalization results can be found in Supplementary Data **5**  Supplementary Data 5

Genes (725): AARSD1 ABCB4 ABCB9 ABCD4 ABHD17C ABO ACADVL ACAP1 ACE ACTN1 ADAM10 ADAMTS6 ADD1 ADHFE1 ADM5 ADORA2A AGER AGO2 AGO4 AHR AKR1C1 AKR1C2 AKT3 ALG5 ALPK3 ANAPC7 ANKFY1 ANKRD10 ANKRD55 ANKS3 ANKS6 ANP32B ANXA9 AP1S1 AP3S2 APBA1 APH1B APOM ARF1 ARFGEF1 ARFGEF2 ARHGAP15 ARID4B ARL17A ARL17B ARL8A ARPIN-AP3S2 ASB16 ASPSCR1 ATF6B ATP13A2 ATP2B4 ATP5MC1 ATP6V1C2 ATPAF2 AXIN2 B3GALT2 B3GALT4 B3GAT3 B3GLCT B4GALNT3 BACH2 BAG5 BAZ1A BDH2 BEGAIN BEND4 BIN2 BLTP1 BMAL1 BMP6 BNC2 BNIP3 BNIPL BRD10 BRSK2 BTBD1 C18orf32 C4A C4B CABLES1 CACNA2D3 CACYBP CADM2 CADM4 CALML4 CAMK1D CAMK4 CAPN5 CAPZA1 CARD11 CAVIN1 CBFA2T2 CBX3 CBX6 CCDC167 CCDC34 CCHCR1 CCNA2 CCND2 CCND3 CCNE2 CCR6 CD226 CD247 CD248 CD5 CD6 CD70 CDC123 CDC25B CDC42SE2 CDC73 CDKN1B CEP128 CEP170 CEP43 CEP57 CEP68 CFAP119 CGREF1 CHCHD7 CHMP1A CHRNB1 CIAO3 CISD2 CISD3 CKB CLIC6 CLN3 CLN6 CLN8 CLP1 CLPTM1L CLU CLUH COPA COPG1 COPS5 COPZ2 COX19 CPEB2 CPLX1 CPT1C CREB3 CREB3L2 CRIM1 CRIP3 CRTC3 CRYBG3 CSE1L CSK CSKMT CSNK2B CTDNEP1 CTLA4 CUEDC2 CUL9 CYB561D2 CYP21A2 CYP2R1 CYTL1 DBN1 DCST2 DCT DDAH2 DDX5 DEDD DENND1B DES DET1 DHRS11 DLEU7 DNAAF10 DNAH11 DNAJC28 DOK1 DOK6 DRC3 DSCAML1 DYM DYNLRB1 ECRG4 EDARADD EHBP1L1 EHMT2 EIF2AK3 EIF2AK4 EIF2B4 EIF3M EIF4E EIF4EBP1 EIF5A2 ELMO3 ELOVL1 ELOVL7 ELP5 ENO4 EPC1 EPOP ERBB3 ERGIC3 ERI1 ESR1 ETS1 ETV5 ETV6 EXD3 EXT1 F10 FAM131A FAM167B FAM177B FAM193A FAM76B FARP1 FARSB FBLN1 FBXL16 FBXO31 FCGR2A FES FGFR1 FGFRL1 FHIP1A FLOT1 FMNL1 FNBP4 FOXK1 FOXN2 FRS3 FSCN1 FUBP1 FYN GANAB GAPVD1 GDF11 GGNBP2 GGPS1 GIGYF1 GIN1 GLS GNAI2 GOLT1B GP6 GPATCH2 GPR137 GPR18 GRHPR GRK6 GTF2B GTF2I H2AC15 H2AC6 H2AX H2BC15 H2BC5 H3-3B H3C10 H4C5 H4C8 HAGHL HAVCR1 HDAC10 HEMK2 HIC1 HKDC1 HLA-A HLA-DMA HLA-E HLA-G HMBS HNF1A HNRNPF HOXA10 HOXA9 HSD3B7 HSPA1B HSPA4 HSPB9 HTR6 HYKK IER3 IGF1R IGF2 IGSF6 IL10 IL12A IL16 IL2RA IL33R IL6ST ING1 INPP4B IPO7 IPO9 IQCH IREB2 IRF4 IRF7 IRX3 ITSN1 ITSN2 JMJD1C JMJD7-PLA2G4B KAT8 KATNA1 KCNG2 KCNH2 KCNRG KCTD11 KDM3A KDM6B KIAA1586 KLC1 KLF7 KLHL7 KMT2B KRTCAP2 KRTCAP3 LARGE1 LCK LDAH LDHD LIN52 LIPC LITAF LOX LOXHD1 LPIN3 LRCH1 LRMDA LRRC2 LRRC37A LRRC47 LRRC70 LST1 LTBP2 LTBP4 LTO1 MAFF MALSU1 MAMSTR MANBA MANEAL MAP1LC3B MAPT MARCKSL1 MARK3 MCC MCL1 MCTP1 MED19 MED23 MED4 MED6 MED8 MEF2D MEIS1 METTL9 MFGE8 MICB MKLN1 MLLT6 MLX MMRN1 MMS19 MNMIP1 MOV10 MPDU1 MPP7 MRC2 MRGPRE MRM1 MRPL20 MRPL43 MRPS33 MSH5 MSRA MTA2 MTMR2 MTRF1 MTX1 MYCBPAP MYH7B MYL9 MYLK4 MYO16 MYO19 MYO1F N4BP2L2 NAA16 NAT9 NCF1 NCOA1 NCOR1 NCOR2 NDST2 NDUFA6 NEGR1 NEK4 NEK8 NEU1 NEURL1 NFE2L3 NFIL3 NKAPL NMT1 NOB1 NOC3L NOTCH4 NPIPB3 NR1I2 NRARP NRBF2 NRGN NSF NSG2 NSUN2 NTHL1 NTN5 NUCKS1 NUDT5 NUP205 OGDH OPRL1 OR10AD1 OSER1 OXSM P4HA2 PAM PANX2 PAXBP1 PBX2 PCBP1 PCCA PCCB PCGF2 PCID2 PCOLCE2 PDE4D PDIA3 PDLIM7 PEX26 PGBD1 PGBD2 PGD PHKG2 PHRF1 PIAS1 PIGL PIGW PILRA PIP4K2C PJA2 PKD1 PKIA PKN3 PLAUR PLCG1 PLCL2 PLEKHD1 PLEKHM1 PM20D1 PNISR PNMT POFUT4 POLD4 POLR1D POLR2E PPFIBP2 PPHLN1 PPIF PPIP5K2 PPM1B PPM1G PPP1R21 PPP3R1 PPP6C PPP6R1 PPT2 PPWD1 PREX1 PRIM1 PRKCE PRMT7 PROCA1 PROZ PRR13 PRRT1 PRSS36 PRXL2B PSMA4 PSMC3IP PSMD14 PSMF1 PSMG3 PSRC1 PTAR1 PTCH1 PTPMT1 PTPRF PTPRO PXK QTMAN R3HDM2 RAB23 RAB34 RAB5B RAB5IF RALY RAPSN RASGRF2 RASIP1 RAVER2 RBBP6 RBBP9 RBM26 RDH5 REEP3 REST RFT1 RGP1 RHEBL1 RHOBTB2 RIOX2 RMC1 RMDN1 RNF10 RNF212 RNF212B RPL10A RPP21 RPS19BP1 RPS26 RPS6KA1 RPUSD2 RUNDC1 RXFP2 SAMHD1 SAP30L SAPCD1 SAR1B SBF2 SCARF2 SCMH1 SDCCAG8 SEC23B SEC24A SEC24C SEMA7A SERTAD2 SGCB SGTB SH2D4A SH3PXD2A SHISA4 SHTN1 SLC12A2 SLC12A3 SLC13A4 SLC16A4 SLC25A10 SLC2A4 SLC35E2B SLC39A6 SLC41A1 SLC45A3 SLC4A11 SLC4A2 SLC75A1 SLC9B1 SLC9B2 SMAD3 SMAD5 SMARCAD1 SMIM24 SMPD3 SNX17 SOX4 SOX7 SPACA3 SPAG5 SPAG8 SPATA33 SPIN1 SPTBN1 SRD5A1 SRSF10 STARD3NL STAT6 STMP1 STN1 SUOX SUPV3L1 SUSD6 SYCP2 SYN2 TAF13 TANK TAP2 TATDN3 TBC1D10C TCEA2 TET2 TGFBR1 THAP2 TIGAR TLCD1 TLN1 TLR10 TLR4 TM2D2 TM6SF1 TM9SF4 TMC6 TMEM115 TMEM131L TMEM138 TMEM147 TMEM225B TMEM242 TMEM245 TMEM258 TMEM42 TMUB2 TMX2 TNF TNFRSF17 TNFRSF18 TNKS TNNT3 TNRC6C TNXB TOX4 TP53 TP53I13 TP53INP1 TRAF3 TRAPPC13 TRAPPC2L TRIM10 TRIM26 TRIM31 TRIM39 TRIM41 TRIM73 TRIP6 TRPS1 TSPAN9 TTC9 TUBB TUBGCP6 TUT1 TWF2 TYK2 TYMS UBAC2 UBASH3A UBE2B UBE2D3 UBE2Q1 UBXN1 UNK UQCC3 USP3 USP34 UTP11 UTP18 UTP4 VARS2 VDAC2 VIRMA VPS33B VPS52 VTI1A VXN WDR24 WDR46 WDR7 WDR81 WDR83 WNT7A WRAP53 WRAP73 XKR6 YRDC YWHAB YWHAZ ZBTB10 ZBTB14 ZBTB18 ZBTB34 ZBTB35 ZBTB38 ZBTB46 ZBTB7B ZC2HC1A ZDHHC5 ZFAT ZFP57 ZFTRAF1 ZHX2 ZKSCAN5 ZKSCAN7 ZKSCAN8 ZNF165 ZNF197 ZNF32 ZNF320 ZNF35 ZNF354A ZNF485 ZNF501 ZNF519 ZNF638 ZNF672 ZNF692 ZNF697 ZNF853 ZNHIT3 ZPR1 ZSWIM6 ZZEF1 ZZZ3
Column: 42003_2022_3820_MOESM7_ESM.xlsx-Supplementary_Data_5-Gene_name
Caption: the eQTLGen consortium (see “Methods”). All colocalization results can be found in Supplementary Data **5**  Supplementary Data 5

Genes (60): ABCB6 AS3MT BAG5 BNIP3L BUB1B C4A CCL3L1 CD46 CLCN3 CNOT1 CNPPD1 CNTN4 COA8 CYP21A2 DIRAS1 DOCK8 EEF1A2 ELAC2 ENDOG FAM120AOS FOXN2 FURIN GALNT2 HLA-DMA IFT74 IQANK1 KCNG2 KDM4C LPCAT4 MARK3 MGAT5 MTIF3 NDUFAF7 NEK1 NRGN PAK6 PCDH8 PPM1F PPP2R3C PRORP PRR12 PSIP1 PTK6 PTPA RASA3 RETREG2 RGS6 RMND5A RORB RTN1 SLC23A3 SLC2A3 SPOUT1 THOC7 TMEM182 TRPC4 TSNARE1 UBXN2B ZFAND2B ZNF823
Column: 42003_2022_3820_MOESM11_ESM.xlsx-Supplementary_Data_9-Gene_name
Caption: All colocalization results are found in Supplementary Data 8 for CAD, in Supplementary Data **9**  Supplementary Data 9

Genes (66): ABCG5 ABCG8 ADAMTS7 AHCYL1 AIDA AREL1 ATG9B ATP2B1 ATP5MC1 CCDC97 CDH13 CELSR2 CFAP45 DGKH EDNRA EIF2B2 FAIM FAM177B FES FHL3 FLT3 FURIN GGCX GUCY1A1 HAPLN3 HHIPL1 IL6R KCNE2 LIPA MFGE8 MIA3 MORF4L1 MRAS MREG MRPS6 N4BP2L2 NME9 NOS3 OSR1 PDGFD PHACTR1 PLPP3 POC1B POLR2B PRXL2A PSMA5 PSME3IP1 PSRC1 RNF181 S100A5 SF3A3 SLC3A1 SMAD3 SNF8 SORT1 TAGLN2 TCF7L1 TGFB1 TMEM150A TRIM65 TSPAN14 TWIST1 UBE2Q1 UMPS UTP11 ZC2HC1C
Column: 42003_2022_3820_MOESM10_ESM.xlsx-Supplementary_Data_8-Gene_name
Caption: of these three GWAS datasets with the same GTEX cis-eQTL dataset used before (all 4**8**)  Supplementary Data 8

Paper: PMC9392744
